Paper: PMC2175528
Gene lists read by software from the paper's tables and supplementary files (Rummagene). Names were converted to human gene symbols, whatever the organism studied; row order is not kept.

Column: pone.0001449.s002.txt--Gene
Caption: pathway, 442 SNPs (10.7%) were individually associated with susceptibility to ALS, as detailed in **Text S1**  Detailed SNP Identifier Information and Additional Results for Three Outcomes (ALS). For each of the 4,133 axon guidance pathway SNPs included in the ALS whole-genome association dataset [19], provided are detailed SNP identifier information and additional results for three outcomes: ALS susceptibility, survival free of ALS, and predicted age at onset of ALS.(1.36 MB TXT)  Click here for additional data file
Genes (122): ABL1, ABLIM1, ABLIM2, ABLIM3, ARHGEF12, CDC42, CDK5, CFL1, CFL2, CXCL12, CXCR4, DCC, DPYSL2, DPYSL5, EFNA1, EFNA2, EFNA3, EFNA4, EFNA5, EFNB1, EFNB2, EFNB3, EPHA2, EPHA3, EPHA4, EPHA5, EPHA7, EPHA8, EPHB1, EPHB2, EPHB3, EPHB4, EPHB6, FES, FYN, GNAI1, GNAI2, GNAI3, GSK3B, ITGB1, KRAS, LIMK1, LIMK2, LRRC4C, MAPK1, MAPK3, MET, MRAS, NCK1, NCK2, NFAT5, NFATC1, NFATC2, NFATC3, NFATC4, NGEF, NRAS, NRP1, NTN1, NTN4, NTNG1, PAK1, PAK2, PAK3, PAK4, PAK5, PAK6, PLXNA1, PLXNA2, PLXNA3, PLXNB2, PLXNB3, PLXNC1, PPP3CA, PPP3CB, PPP3CC, PPP3R1, PPP3R2, PTK2, RAC1, RAC2, RAC3, RASA1, RGS3, RHOA, RHOD, RND1, ROBO1, ROBO2, ROBO3, ROCK1, ROCK2, RRAS, RRAS2, SEMA3A, SEMA3C, SEMA3D, SEMA3E, SEMA3F, SEMA4A, SEMA4B, SEMA4C, SEMA4D, SEMA4F, SEMA4G, SEMA5A, SEMA5B, SEMA6A, SEMA6B, SEMA6C, SEMA6D, SEMA7A, SLIT1, SLIT2, SLIT3, SRGAP1, SRGAP2, SRGAP3, UNC5A, UNC5B, UNC5C, UNC5D

Column: pone.0001449.s003.txt--Gene_Name
Caption: pathway, 295 SNPs (9.5%) were individually associated with susceptibility to PD, as detailed in **Text S2**  Detailed SNP Identifier Information and Additional Results for Three Outcomes (PD). For each of the 3,095 axon guidance pathway SNPs included in the PD whole-genome association dataset [20], provided are detailed SNP identifier information and additional results for three outcomes: PD susceptibility, survival free of PD, and predicted age at onset of PD.(1.02 MB TXT)  Click here for additional data file
Genes (119): ABL1, ABLIM1, ABLIM2, ABLIM3, ARHGEF12, CDC42, CDK5, CFL1, CFL2, CXCL12, DCC, DPYSL2, DPYSL5, EFNA1, EFNA2, EFNA3, EFNA4, EFNA5, EFNB1, EFNB2, EFNB3, EPHA2, EPHA3, EPHA4, EPHA5, EPHA7, EPHA8, EPHB1, EPHB2, EPHB3, EPHB4, EPHB6, FYN, GNAI1, GNAI2, GNAI3, GSK3B, ITGB1, KRAS, LIMK1, LIMK2, LRRC4C, MAPK1, MAPK3, MET, MRAS, NCK1, NCK2, NFAT5, NFATC1, NFATC2, NFATC3, NFATC4, NGEF, NRAS, NRP1, NTN1, NTN4, NTNG1, PAK1, PAK2, PAK3, PAK4, PAK5, PAK6, PLXNA1, PLXNA2, PLXNA3, PLXNB1, PLXNC1, PPP3CA, PPP3CB, PPP3CC, PPP3R1, PPP3R2, PTK2, RAC1, RAC2, RASA1, RGS3, RHOA, RHOD, RND1, ROBO1, ROBO2, ROBO3, ROCK1, ROCK2, RRAS, RRAS2, SEMA3A, SEMA3C, SEMA3D, SEMA3E, SEMA3F, SEMA4A, SEMA4B, SEMA4C, SEMA4D, SEMA4F, SEMA4G, SEMA5A, SEMA5B, SEMA6A, SEMA6B, SEMA6C, SEMA6D, SEMA7A, SLIT1, SLIT2, SLIT3, SRGAP1, SRGAP2, SRGAP3, SRPK3, UNC5A, UNC5B, UNC5C, UNC5D
